Source: Rummagene, which extracts columns of genes from supplementary tables. Genes are given as human symbols even where the study used another organism, and not in the table's order.

Genes (8): CDKN1A MDM2 GADD45A IL6 VEGFA APOE CCL2 CRP
Column: fnume-04-1469897.nxml-Table_1-Gene_names

Paper: PMC11532091
